Paper: PMC9871463
Source: Rummagene, which extracts columns of genes from supplementary tables. Genes are given as human symbols even where the study used another organism, and not in the table's order.

Column: fimmu-13-1088683.nxml--Gene
Caption: MSH6 (p.F1104Lfs*11Exon5) ( Figure 2E ), TP53 (p.R213*Exon6), and PTEN (p.R130QExon5) were found ( **Table 1**)  Somatic testing resultsMSH6MSH2PTENFAT1TP53NOTCH3NTRK2KMT2ANTRK3IRS2TYK2PRDM1SMARCA2FLT1TBX3GLI3ETV6SMARCA4CCND1ZNF703ZNF217PMS2EP300BCORCICFGF19FGF3FGF4ARID1ALRP1B
Genes (30): FGF19, NTRK3, CCND1, BCOR, ZNF703, SMARCA2, NOTCH3, KMT2A, MSH2, TYK2, EP300, ARID1A, CIC, FAT1, PRDM1, PMS2, FGF3, FGF4, MSH6, ZNF217, LRP1B, SMARCA4, GLI3, ETV6, IRS2, FLT1, TP53, PTEN, TBX3, NTRK2
